Source: Rummagene, which extracts columns of genes from supplementary tables. Genes are given as human symbols even where the study used another organism, and not in the table's order.

Genes (9): CCL11, CCL13, CCL8, CXCL10, CXCL11, HGF, MMP1, TNFSF10, TNFSF12
Column: 10194_2024_Article_1829.nxml-Table_2-Unnamed_0

Genes (29): CCL11, CCL13, CCL19, CCL2, CCL3, CCL4, CCL8, CSF1, CSF2, CXCL10, CXCL11, CXCL8, CXCL9, EGF, FLT3LG, HGF, IL17C, IL18, IL6, IL7, LTA, MMP1, MMP12, OLR1, OSM, TGFA, TNFSF10, TNFSF12, VEGFA
Column: 10194_2024_1829_MOESM1_ESM.pdf-0-Unnamed_0

Genes (37): CCL11, CCL13, CCL19, CCL2, CCL3, CCL4, CCL7, CCL8, CSF1, CSF2, CSF3, CXCL10, CXCL11, CXCL8, CXCL9, EGF, FLT3LG, HGF, IFNG, IL10, IL13, IL17C, IL18, IL2, IL27, IL6, IL7, LTA, MMP1, MMP12, OLR1, OSM, TGFA, TNF, TNFSF10, TNFSF12, VEGFA
Column: 10194_2024_1829_MOESM1_ESM.pdf-1-Unnamed_0

Paper: PMC11267889
